Paper: PMC5088522 (part 1 of 2)
Source: Rummagene, which extracts columns of genes from supplementary tables. Genes are given as human symbols even where the study used another organism, and not in the table's order.

Column: 12864_2016_3062_MOESM2_ESM.xlsx-2298g_20005i-Gene_ID1
Genes (1561): AAAS, ABCA9, ABI2, ABI3, ACADS, ACIN1, ACOT2, ACTA2, ACTL9, ACTR2, ACTR3, ACTRT1, ACTRT2, ACVR1B, ADAM18, ADAM30, ADAM8, ADAMTS1, ADCY7, ADGRA2, ADGRE5, ADGRF5, AEBP1, AEBP2, AFG3L2, AGR2, AHSA1, AIF1, AKAP10, AKT3, ALG11, ALOX5, ALOX5AP, AMY1B, AMY1C, ANG, ANHX, ANKRD49, ANKRD60, ANKZF1, ANLN, ANTKMT, ANTXR2, AOAH, AOC3, AP1M2, AP4B1, APBB1IP, APOBEC3G, APOL3, AQP12A, AQR, ARCN1, AREG, ARF6, ARHGAP11A, ARHGAP25, ARHGAP30, ARHGAP4, ARHGAP45, ARHGAP9, ARHGDIB, ARHGEF1, ARHGEF15, ARHGEF16, ARHGEF17, ARHGEF35, ARHGEF39, ARHGEF5, ARID1A, ARL11, ARL17A, ARL3, ARL6, ARMCX1, ARMCX3, ARPC1B, ARPC3, ARRB2, ASF1B, ASPM, ATAD2B, ATAD5, ATF2, ATG16L2, ATP13A1, ATP1A2, ATP2A3, ATP5F1A, ATP5F1B, ATP5F1C, ATP5F1D, ATP5MC1, ATP5MC2, ATP5MC3, ATP5ME, ATP5MJ, ATP5PB, ATP5PD, ATP5PF, ATP8B1, AURKA, AURKB, B2M, B3GNT3, B9D1, BAIAP2L1, BARHL2, BATF, BBS1, BBS4, BCL2A1, BCL6B, BCLAF1, BEX3, BICDL2, BICRAL, BIN2, BIRC3, BIRC5, BLK, BOD1L1, BORA, BPIFA3, BPY2, BPY2B, BRAT1, BRIP1, BSPRY, BTAF1, BTF3, BTK, BTLA, BTN3A1, BTN3A2, BTN3A3, BUB1, BUB1B, C10orf120, C16orf54, C1QA, C1QB, C1QC, C1QTNF7, C1R, C1orf162, C2, C20orf173, C3AR1, C3orf18, C4B, C6orf132, CACTIN, CALD1, CALU, CAMSAP2, CAMSAP3, CAP1, CAPN15, CAPZA1, CARD16, CASP1, CASP10, CASP2, CASP8, CASQ2, CASS4, CAV1, CAV2, CBLC, CC2D2A, CCDC124, CCDC182, CCDC70, CCDC74B, CCDC85B, CCDC88B, CCER1, CCL22, CCM2L, CCN2, CCNA2, CCNB1, CCNB2, CCNE2, CCNF, CCNK, CCNT1, CCNT2, CCR1, CCR2, CCR4, CCR5, CCR6, CCR7, CCT4, CCT5, CCT7, CD163, CD180, CD19, CD1C, CD2, CD226, CD247, CD27, CD28, CD300A, CD300C, CD300LF, CD33, CD34, CD37, CD3D, CD3E, CD3G, CD4, CD40LG, CD48, CD5, CD52, CD53, CD6, CD68, CD69, CD7, CD74, CD79A, CD84, CD86, CD8A, CD8B, CD93, CD96, CD99L2, CDC16, CDC20, CDC25C, CDC42BPG, CDC42SE2, CDC45, CDC50B, CDC6, CDC7, CDCA3, CDCA5, CDCA7, CDCA8, CDCP1, CDH1, CDK1, CDK12, CDK13, CDKN3, CDS1, CDT1, CDY1, CDY1B, CDY2A, CDY2B, CEACAM21, CELA3A, CENPA, CENPE, CENPF, CENPH, CENPI, CENPK, CENPM, CENPU, CEP120, CEP135, CEP55, CEP78, CETN1, CFAP36, CFC1, CFH, CFTR, CGAS, CGB2, CGB5, CGN, CHDH, CHEK1, CHERP, CHFR, CHMP4C, CHST10, CHST12, CIITA, CIP2A, CKAP2, CKAP2L, CKMT1A, CKS2, CLASRP, CLBA1, CLCA1, CLDN7, CLEC10A, CLEC14A, CLEC18A, CLEC2B, CLEC2D, CLEC4A, CLEC7A, CLIC2, CLIP3, CLK4, CLPS, CLSPN, CNN1, CNOT1, CNTNAP3B, CNTRL, COL1A1, COL1A2, COL3A1, COL4A2, COL4A4, COL5A1, COL6A1, COL6A2, COL6A3, COPS7B, CORO1A, COTL1, COX4I1, COX5B, COX6A1, COX6B1, COX7B, COX7B2, COX8A, CPA3, CPED1, CPSF7, CR1, CRB3, CREBZF, CRLF3, CRTAM, CRTAP, CSF1R, CSF2RA, CSF2RB, CSF3R, CSK, CSNK1G2, CST7, CST8, CST9L, CT45A5, CT47A1, CT47A10, CT47A11, CT47A12, CT47A2, CT47A3, CT47A4, CT47A5, CT47A8, CT47A9, CT47B1, CTAG2, CTAGE15, CTAGE9, CTLA4, CTNND1, CTRB1, CTRB2, CTSS, CTSW, CWC22, CXCR1, CXCR3, CXCR4, CXXC1, CYBA, CYBB, CYCS, CYLC1, CYP2C18, CYTH1, CYTH4, CYTIP, DACT3, DAZ1, DAZ3, DAZ4, DBF4, DCAF17, DCN, DDR2, DDTL, DDX17, DDX24, DDX39A, DDX3Y, DDX50, DDX55, DEF6, DEFA1, DEFA3, DEFB103A, DEFB121, DEFB123, DEFB4A, DEPDC1, DEPDC1B, DES, DGKA, DGKQ, DHX15, DHX9, DIAPH3, DIP2C, DIXDC1, DLD, DLGAP5, DMTF1, DNAAF9, DNAJC8, DNAL1, DOCK2, DOHH, DOK2, DOK3, DPCD, DPEP2, DPH7, DSG2, DSN1, DSP, DSTN, DTL, DTX2, DTX3L, DUOX1, DUOXA2, DUSP1, DYNC2LI1, E2F1, E2F2, E2F7, ECT2, EDDM3A, EFEMP1, EGR1, EHD2, EHF, EIF2S3, EIF3C, EIF3D, EIF3E, EIF3L, ELF3, ELMO3, EOMES, EP300, EP400, EPAS1, EPC1, EPC2, EPCAM, EPS8L2, ERBB3, ERCC6L, ERI1, ERMARD, ESAM, ESCO2, ESPL1, ESRP1, ESRP2, ETFA, ETS1, EVI2A, EVI2B, EVPL, EXO1, EXOSC10, EXOSC8, EXTL2, EZH2, FAAP20, FAM133A, FAM153A, FAM156B, FAM229B, FAM24A, FAM25G, FAM76B, FAM86B2, FAM9A, FANCA, FANCD2, FANCI, FASLG, FBL, FBLN1, FBXL15, FBXL2, FBXO36, FCER1G, FCGR1A, FCGR2A, FCGR3B, FCHSD1, FCMR, FCRL1, FCRL2, FCRL3, FCRL5, FCRLA, FEN1, FERMT3, FGD2, FGD3, FGF2, FGR, FH, FHL1, FIMP1, FIRRM, FKBP10, FLNC, FMNL1, FNBP4, FOLR2, FOSB, FOXA1, FOXM1, FOXP3, FREY1, FSTL1, FTHL17, FTMT, FTO, FUBP1, FUT6, FXYD5, FXYD6, FYB1, FYCO1, GABPB1, GAGE1, GAGE12D, GAGE12E, GAGE12F, GAGE12G, GAGE12H, GAGE12J, GAGE2A, GAPT, GBP5, GCSAM, GFI1, GGT1, GGTLC2, GHITM, GIMAP2, GIMAP4, GIMAP5, GIMAP6, GIMAP7, GIMAP8, GINS1, GINS2, GK2, GMFG, GMIP, GMPPA, GNGT2, GOLGA6D, GOLGA6L4, GOLGA6L9, GOLGA8A, GOLGA8F, GOLGA8J, GOLGA8K, GOLGA8Q, GOLGA8R, GON4L, GOT1, GPHRA, GPHRB, GPR171, GPR174, GPR18, GPR183, GPR65, GPRASP1, GPRASP2, GPSM3, GRAP, GRAP2, GRHL2, GSC2, GSTA1, GSTT2, GTF2H2, GTF2IRD2B, GTSE1, GUCY1B1, GYPC, GZMA, GZMB, GZMK, H1-8, H2AC1, H2AP, H2AZ1, H2BC1, H4C11, HASPIN, HAUS6, HAVCR2, HBA1, HBA2, HBG2, HCAR2, HCK, HCLS1, HCST, HDC, HDGFL3, HEATR1, HELLS, HENMT1, HJURP, HLA-A, HLA-B, HLA-DMA, HLA-DOA, HLA-DOB, HLA-DPB1, HLA-DQA1, HLA-DRA, HLA-DRB1, HLA-E, HLA-F, HMGCL, HMGCS1, HMMR, HNRNPA1, HNRNPA1L2, HNRNPC, HNRNPD, HNRNPH3, HNRNPR, HNRNPU, HOXA11, HOXA5, HOXA9, HOXB5, HOXB6, HOXC4, HOXC8, HOXD3, HOXD4, HOXD9, HROB, HSFX1, HSH2D, HSPA14, HSPA1B, HSPB6, HSPB7, HTN1, HYDIN, ICAM1, ICAM2, ICOS, IER2, IFI30, IFIH1, IFIT3, IFNAR2, IFNGR2, IFT140, IFT22, IFT38, IFT46, IFT81, IGFLR1, IGLL5, IGSF6, IKZF1, IKZF3, IL10RA, IL12RB1, IL16, IL18BP, IL18R1, IL18RAP, IL21R, IL24, IL2RA, IL2RB, IL2RG, IL38, IL4R, IL6, IL7R, ILDR1, ILF2, ILF3, INHA, INPP5D, INTS3, INTS4, INTU, IQCB1, IQCF2, IQCF5, IQGAP3, IRAG1, IRF1, IRF2, IRF3, IRF5, IRF8, IRX2, ISG20, ISLR, ITGA4, ITGAL, ITGAM, ITGAX, ITGB1, ITGB2, ITGB7, ITK, IZUMO3, JAK3, JAML, JCHAIN, JPH2, KANK2, KANSL1L, KCNMB1, KDF1, KDM2A, KDM5D, KHDRBS1, KHSRP, KIF11, KIF14, KIF15, KIF18A, KIF18B, KIF20A, KIF20B, KIF23, KIF2B, KIF2C, KIF4A, KIF4B, KIRREL1, KLHDC9, KLHL6, KLHL7, KLRB1, KMT2A, KNTC1, KPNA2, KRT18, KRTAP20-4, KRTCAP3, LAD1, LAIR1, LAMC1, LAPTM4A, LAPTM5, LAS1L, LAT2, LAX1, LCK, LCP1, LCP2, LDB3, LELP1, LGALS13, LGALS9, LGALS9B, LIG1, LILRA1, LILRA5, LILRB1, LILRB2, LILRB3, LILRB4, LIMD2, LIME1, LIMS3, LIPA, LLGL2, LMNB1, LMOD1, LONRF2, LPXN, LRCH2, LRCH4, LRRC1, LRRC25, LRRC3, LRRC37A, LRRC49, LRRC72, LST1, LUC7L3, LY75, LY86, LY9, LYN, LYZL1, LYZL2, MACROH2A1, MAD2L1, MAGEA2B, MAGEA6, MAGEA9, MAGEB10, MAGEB16, MAGEB6, MAGED2, MAGED4, MAGEH1, MAL2, MAN2B1, MAP4K1, MAP6, MAPK10, MARCHF1, MARVELD1, MARVELD2, MARVELD3, MASTL, MATR3, MBD1, MBTPS2, MCAM, MCM10, MCM2, MCM4, MCM5, MCM6, MCM7, MDH1, MDH2, MED1, MED15, MED23, MEI1, MEIS2, MELK, MEX3C, MFNG, MICOS13, MIPOL1, MIS18BP1, MISP, MKI67, MLKL, MMP2, MMP25, MMP9, MMRN2, MMS22L, MND1, MNDA, MOB1A, MOB3A, MPEG1, MRGPRF, MRPL15, MRPL35, MRPS35, MS4A1, MS4A13, MS4A2, MS4A4A, MS4A5, MS4A6A, MS4A7, MSMO1, MSR1, MT1G, MTFR2, MTRES1, MYBL2, MYCT1, MYD88, MYH11, MYL9, MYLK, MYO1F, MYO1G, MYO5C, MYO9B, MZB1, NACA, NAMPT, NASP, NAT10, NBPF20, NBPF6, NCAPD2, NCAPG, NCAPG2, NCAPH, NCF1, NCF2, NCF4, NCKAP1L, NCOA5, NDC80, NDN, NDOR1, NDUFA1, NDUFA10, NDUFA2, NDUFA8, NDUFA9, NDUFAB1, NDUFB3, NDUFB7, NDUFS6, NDUFS7, NDUFS8, NEIL3, NEK1, NEK11, NEK2, NEXN, NFKB2, NFYA, NGDN, NIBAN3, NIPAL1, NIPBL, NKG7, NKTR, NLRC4, NLRC5, NLRP3, NME5, NME7, NMI, NOMO1, NONO, NOP58, NPHP3, NPIPA1, NPIPA3, NPIPA5, NPIPA7, NPIPA9, NPIPB12, NPIPB13, NPIPB4, NPIPB5, NPIPB9, NPR3, NRSN2, NSD1, NUCLEOLIN, NUF2, NUP107, NUP153, NUP155, NUP160, NUP188, NUP98, NUSAP1, NUTM2A, NUTM2B, NXPH3, OAS3, OCIAD2, OCLN, OGN, OOSP2, OR10J1, OR14A2, OR2A4, OR4N2, ORC1, ORC6, OSCP1, OVOL2, OXER1, P2RY10, P2RY13, P3H1, PABPC1L2B, PAGE1, PAGE3, PAN3, PAPOLG, PARP9, PARPBP, PARVG, PBK, PCDH12, PCDHB15, PCDHB7, PCDHGA2, PCDHGA5, PCDHGA6, PCDHGB1, PCDHGB6, PCLAF, PCNA, PCNX3, PCNX4, PDGFRB, PDIA6, PEG3, PERP, PFN1, PFN3, PGA4, PGM5, PHC1, PHRF1, PIK3CG, PIK3R5, PIM2, PKMYT1, PKP3, PLA2G2D, PLAAT4, PLAC8, PLCB2, PLEK, PLEKHG7, PLIN5, PLK1, PLK4, PLP1, PLPP2, PLS1, PNISR, PNMA6A, PNN, POC1A, POGLUT3, POLA1, POLA2, POLE2, POLQ, POM121L12, POTEB2, POTED, POTEG, POTEI, POU2AF1, PPHLN1, PPP1R12B, PPP1R18, PPP4R3A, PPP6R1, PPWD1, PRC1, PREPL, PREX1, PRF1, PRKD2, PRM3, PRP4K, PRPF3, PRPF38B, PRR11, PRR15L, PRR23B, PRR23C, PRR23D1, PRR3, PRR30, PRRG2, PRSS16, PRSS38, PRSS8, PSMB8, PSME1, PSME2, PSTPIP1, PTAFR, PTBP3, PTGIS, PTK2B, PTPN18, PTPN22, PTPN6, PTPN7, PTPRC, PTPRCAP, PTPRE, PTTG1, PYCARD, PYGM, PYHIN1, R3HCC1L, RAB23, RAB25, RAB34, RAB36, RABL2A, RABL2B, RAC2, RACGAP1, RACK1, RAD51, RAD51AP1, RAD54L, RAMP2, RAN, RASA4, RASAL2, RASAL3, RASEF, RASGRP4, RASSF6, RASSF7, RASSF8, RAVER1, RBFOX2, RBM22, RBM25, RBM27, RBM39, RBM5, RBMXL3, RBMY1A1, RBMY1B, RBMY1E, RBMY1F, RBMY1J, RECQL, RELB, RESP18, REX1BD, RFC4, RFC5, RGPD2, RGPD3, RGPD8, RGS1, RGS18, RGS19, RHOG, RHOH, RHOT2, RHOXF2, RHPN2, RIMBP3C, RIPK3, RMI2, RNASE4, RNASE6, RNASEH2A, RNF213, ROBO4, ROMO1, RPGRIP1L, RPL10, RPL10A, RPL11, RPL13A, RPL15, RPL18, RPL19, RPL22, RPL23, RPL26, RPL27A, RPL28, RPL3, RPL30, RPL31, RPL32, RPL34, RPL35, RPL35A, RPL37, RPL38, RPL39, RPL5, RPL6, RPL7A, RPL8, RPLP0, RPLP2, RPN2, RPS10, RPS11, RPS12, RPS13, RPS15A, RPS16, RPS17, RPS19, RPS2, RPS20, RPS21, RPS24, RPS27A, RPS3, RPS3A, RPS4X, RPS4Y1, RPS5, RPS6, RPS6KA1, RPS8, RPSA, RRM2, RSPH10B, RUBCNL, RUMY1, RUMY2, RUMY4, RUNX3, S100A8, S100A9, S100PBP, S1PR4, SAA2, SACK1B, SACK1E, SACK1H, SAMSN1, SASH3, SASS6, SAXO6, SCAF4, SCAND1, SCG3, SCIMP, SCML4, SCP2D1, SDC1, SDHB, SDHC, SEC61A1, SELL, SELPLG, SENP1, SENP7, SEPTIN1, SERF1A, SERPINH1, SET, SETDB1, SETX, SEZ6L2, SF3A2, SF3B1, SF3B2, SF3B4, SFPQ, SGCE, SGO1, SGO2, SH2D1A, SH2D2A, SH2D3A, SH3BGRL3, SH3BP1, SHPRH, SI, SIGLEC10, SIGLEC7, SIN3A, SIRPB2, SIRPG, SIT1, SKA1, SKA3, SLA, SLA2, SLAMF1, SLAMF6, SLAMF7, SLAMF8, SLC15A3, SLC2A3, SLC35B3, SLC35D2, SLC39A7, SLC44A3, SLX1A, SMC3, SMC4, SMCHD1, SMIM23, SMN1, SMTN, SNRNP200, SNRPB, SNRPN, SNW1, SNX20, SORBS1, SP110, SP140, SP3, SPACA7, SPACA9, SPANXA1, SPANXA2, SPANXB1, SPANXC, SPANXD, SPANXN4, SPATA16, SPATA31A6, SPATA7, SPC24, SPC25, SPDYE2B, SPEF2, SPEG, SPI1, SPIN1, SPINT1, SPINT2, SPMIP9, SPN, SRGN, SRPK1, SRRT, SRSF11, SRSF3, SRSF6, SRSF7, ST14, ST8SIA4, STAG1, STAP1, STAT6, STBD1, STIL, STK10, STK17B, STK4, STX16, STX19, SUCLG1, SUCLG2, SULT1A4, SUN5, SUPT16H, SUPT20H, SYDE1, SYNPO2, TACC3, TACO1, TAF1, TAGAP, TAGLN, TAP1, TAP2, TAPBP, TARDBP, TASL, TASOR, TBC1D10C, TBC1D19, TBC1D21, TBX21, TBXAS1, TCF3, TCL1A, TCTN2, TEK, TEKTL1, TELO2, TEX47, TFDP3, TFEC, TGFB1, TGFB1I1, TGIF2LX, TGIF2LY, THEMIS, THEMIS2, THOC1, THOC2, TIA1, TICRR, TIE1, TIGIT, TIMELESS, TIMP2, TIPE2, TJP3, TK1, TLR1, TLR6, TLR8, TM9SF2, TMC4, TMC6, TMC8, TMEM160, TMEM176A, TMEM202, TMEM225, TMEM236, TMEM45B, TMPRSS2, TMPRSS4, TNFRSF13B, TNFRSF17, TNFRSF1B, TNFRSF9, TNFSF13B, TNFSF8, TNPO3, TOM1L1, TONSL, TOP1, TOP2A, TOPBP1, TOR2A, TOR3A, TP53TG3, TP53TG3C, TPGS1, TPM1, TPM2, TPR, TPRX1, TPSD1, TPX2, TRAF3IP3, TRAT1, TREML2, TRIM21, TRIM29, TRIM42, TRIP13, TRMT2A, TROAP, TSHZ3, TSPAN1, TSPAN18, TSPY10, TSPY3, TSPY4, TSPY8, TSPYL4, TTC22, TTK, TTLL1, TUB, TUBA1B, TUBB2A, TUBGCP6, TYMS, TYROBP, U2SURP, UBA7, UBASH3A, UBE2C, UBE2I, UBE2T, UBR3, UGT2B15, UHRF2, UNC5D, UNC93B1, UQCR10, UQCR11, UQCRC1, UQCRC2, UQCRFS1, UQCRH, UQCRQ, USHBP1, USP1, USP11, USP4, USP9Y, USPL1, UTY, VASP, VAV1, VCY, VCY1B, VNN2, VRK1, VSIR, WAC, WAS, WASHC2A, WDFY4, WDHD1, WDR19, WDR31, WDR35, WDR55, WDR76, WFDC11, WFS1, WIPF1, WTAP, WTIP, XAB2, XAGE1A, XAGE2, XAGE5, XPO1, XRCC2, YLPM1, YTHDC1, ZAP70, ZBED4, ZBP1, ZBTB26, ZBTB47, ZC3H12B, ZCCHC13, ZFC3H1, ZFP28, ZFP36, ZFP82, ZFY, ZGRF1, ZIK1, ZMIZ2, ZMYND11, ZNF12, ZNF135, ZNF136, ZNF177, ZNF207, ZNF214, ZNF280C, ZNF335, ZNF479, ZNF543, ZNF549, ZNF557, ZNF568, ZNF667, ZNF7, ZNF740, ZNF800, ZNF831, ZNF84, ZNG1C, ZNG1E, ZRANB2, ZSCAN12, ZWILCH, ZWINT

Column: 12864_2016_3062_MOESM2_ESM.xlsx-2298g_20005i-Gene_ID2
Genes (1570): AASDH, ABCA10, ABHD16B, ABI2, ABT1, ACIN1, ACOT1, ACTA2, ACTG2, ACTL9, ACTR2, ACTRT1, ACTRT2, ACY1, ADAM18, ADAM30, ADAM8, ADAP2, ADGRE2, ADGRF5, ADGRG5, ADGRL4, AEBP1, AGAP4, AGAP9, AGR2, AGR3, AIF1, AIFM1, ALOX5, ALOX5AP, AMY1A, AMY1C, ANAPC2, ANHX, ANKRA2, ANKRD36, ANKRD49, ANKRD60, ANKZF1, ANO9, ANTXR1, AOAH, AOC3, AP1G2, AP1M2, AP5Z1, APBB1IP, APOBEC3C, AQP12B, ARHGAP11A, ARHGAP19, ARHGAP25, ARHGAP27, ARHGAP30, ARHGAP4, ARHGAP45, ARHGAP9, ARHGDIB, ARHGEF15, ARHGEF16, ARHGEF25, ARHGEF35, ARHGEF39, ARHGEF5, ARL11, ARL17B, ARL3, ARL4C, ARMCX2, ARPC1B, ARPC2, ARPC3, ARPC4, ARPC5, ARRB2, ASAH2, ASAH2B, ASF1B, ASPHD1, ASPM, ATAD3B, ATAD5, ATP5F1A, ATP5F1B, ATP5F1C, ATP5MC1, ATP5MC3, ATP5ME, ATP5MF, ATP5MJ, ATP5MK, ATP5PB, ATP5PD, ATP5PF, ATP5PO, ATP6V0C, AURKA, AURKAIP1, AURKB, B2M, B3GALT4, B3GNT3, BARHL2, BATF, BAZ1A, BBS1, BBS4, BCL11B, BCL2A1, BCL6B, BEX3, BICDL2, BIN2, BIRC5, BLK, BORA, BPIFA3, BPTF, BPY2B, BPY2C, BRIP1, BTAF1, BTBD8, BTF3, BTK, BTLA, BTN2A2, BTN3A2, BTN3A3, BUB1, BUB1B, C16orf54, C1QA, C1QB, C1QC, C1S, C1orf116, C1orf162, C1orf210, C2, C20orf173, C3AR1, C3orf38, C4A, C6orf132, C9orf152, CACTIN, CALHM6, CAMSAP2, CAND2, CAP1, CAP2, CAPN15, CAPZA1, CARD11, CARD16, CASP1, CASP2, CASP4, CASP8, CASQ2, CASS4, CAV1, CAVIN1, CBLC, CCDC191, CCDC59, CCDC74A, CCDC74B, CCDC85B, CCDC88B, CCDC88C, CCER1, CCM2L, CCN1, CCNA2, CCNB1, CCNB2, CCNE2, CCNF, CCR1, CCR2, CCR4, CCR5, CCR7, CCT2, CCT3, CCT4, CCT5, CCT7, CD163, CD180, CD19, CD1C, CD1E, CD2, CD226, CD247, CD27, CD28, CD2AP, CD300A, CD300C, CD300LF, CD33, CD34, CD37, CD3D, CD3E, CD3G, CD40LG, CD48, CD5, CD52, CD53, CD6, CD68, CD69, CD7, CD79A, CD84, CD86, CD8A, CD8B, CD96, CDC16, CDC20, CDC25C, CDC42BPG, CDC45, CDC50B, CDC6, CDC7, CDCA2, CDCA3, CDCA5, CDCA8, CDCP1, CDH5, CDK1, CDK12, CDK20, CDKN3, CDS1, CDT1, CDY1, CDY1B, CDY2A, CELA2A, CELA3B, CENPA, CENPE, CENPF, CENPH, CENPI, CENPK, CENPM, CENPU, CENPW, CEP135, CEP55, CEP78, CEP95, CETN1, CETN2, CFAP36, CFC1B, CFHR1, CFL1, CGAS, CGB5, CGB8, CGN, CHEK1, CHFR, CHMP4C, CIITA, CIMAP3, CIP2A, CISD1, CKAP2, CKAP2L, CKLF, CKMT1B, CLDN4, CLDN7, CLEC12A, CLEC14A, CLEC17A, CLEC18C, CLEC4A, CLEC7A, CLIC1, CLK2, CLSPN, CMKLR1, CMTM3, CNN1, CNOT10, CNOT9, CNR2, CNTRL, COL14A1, COL1A1, COL1A2, COL3A1, COL4A1, COL4A2, COL4A3, COL5A1, COL5A2, COL6A1, COL6A2, COL6A3, COPB2, COPG1, COPS7B, CORO1A, CORO7, COX4I1, COX5A, COX5B, COX6B1, COX6C, COX7B, COX7B2, COX8A, CPA3, CPLANE1, CPLX2, CPSF7, CR1, CR2, CRB3, CREBZF, CRLF3, CRTAM, CRTAP, CSF1R, CSF2RA, CSF2RB, CSGALNACT2, CSK, CSNK1G1, CSRNP1, CSRP1, CST7, CST8, CST9L, CT45A5, CT47A1, CT47A10, CT47A11, CT47A12, CT47A2, CT47A3, CT47A4, CT47A5, CT47A8, CT47A9, CT47B1, CTAG1B, CTAGE15, CTAGE6, CTLA4, CTNND1, CTRB2, CTSS, CTSW, CXCR1, CXCR2, CXCR3, CXXC1, CYBB, CYC1, CYCS, CYLC1, CYP2C19, CYP2C9, CYRIB, CYSLTR1, CYTH1, CYTH4, CYTIP, CYYR1, DAZ1, DAZ2, DAZ4, DCAF16, DDT, DDX39A, DDX47, DDX55, DEFA1B, DEFA3, DEFB103B, DEFB121, DEFB123, DEFB4B, DENND1C, DENND2D, DES, DHX15, DHX9, DIAPH3, DKC1, DLGAP5, DMRTC1B, DMTF1, DNAJB5, DNAJC9, DNMT1, DOCK2, DOHH, DOK2, DOK3, DPAGT1, DPCD, DPEP2, DSN1, DTL, DTX3, DTX3L, DUOX2, DUOXA1, DYNC2H1, DYNC2LI1, DZIP3, E2F1, E2F4, E2F7, ECI1, ECT2, EDRF1, EFCAB6, EFCAB7, EFEMP2, EHF, EIF1AY, EIF2S3B, EIF3CL, EIF3K, ELF1, ELF3, ELK3, ELMO3, EOMES, EPC2, EPCAM, EPS8L1, EPS8L2, EPS8L3, ERBB3, ERCC3, ERCC6L, ERI1, ESAM, ESCO2, ESPL1, ESRP1, ETS1, EVA1B, EVI2A, EVI2B, EWSR1, EXO1, EXOSC10, EXTL2, EZH2, F2RL1, FAAP100, FAM111B, FAM187A, FAM193B, FAM229B, FAM24A, FAM3D, FAM47A, FAM47E-STBD1, FAM86B1, FAM9A, FANCA, FANCD2, FANCG, FANCI, FASLG, FBL, FBN1, FBXL15, FBXL2, FBXL6, FBXL7, FBXO36, FBXW5, FCER1G, FCHSD1, FCMR, FCRL1, FCRL2, FCRL3, FCRL5, FCRL6, FCRLA, FEN1, FERMT3, FGD2, FIMP1, FKBP10, FLI1, FLNC, FMNL1, FNBP4, FOLR2, FOS, FOSB, FOXM1, FPR1, FPR3, FREY1, FSTL1, FTHL17, FTMT, FUBP1, FUT2, FUT3, FXYD5, FYB1, GABPB1, GAGE12C, GAGE12D, GAGE12E, GAGE12F, GAGE12G, GAGE12H, GAGE12J, GAPT, GBP4, GBP5, GCSAM, GEN1, GFI1, GGT6, GGTLC2, GHITM, GIMAP1, GIMAP4, GIMAP5, GIMAP6, GIMAP7, GIMAP8, GINS1, GINS2, GK2, GLIS2, GMEB1, GMFG, GMIP, GNG11, GNG2, GNGT2, GOLGA6C, GOLGA6L9, GOLGA8B, GOLGA8G, GOLGA8H, GOLGA8O, GOLGA8R, GOLGA8S, GOLGA8T, GON4L, GPHRB, GPN1, GPR135, GPR171, GPR174, GPR18, GPR183, GPR39, GPR65, GPSM3, GPX8, GRAP2, GRAPL, GRHL2, GRK2, GRK6, GSDMD, GSTA2, GSTT2B, GTF2H2C, GTF2IRD2, GTSE1, GUCY1A1, GZMA, GZMB, GZMK, H1-8, H2AC1, H2AP, H2AZ1, H2BC1, HAAO, HASPIN, HAUS3, HAUS5, HAUS6, HBA1, HBB, HBG1, HCAR3, HCK, HCLS1, HCST, HDGFL3, HEATR1, HELB, HELLS, HGH1, HJURP, HLA-A, HLA-B, HLA-DMA, HLA-DMB, HLA-DOA, HLA-DOB, HLA-DPA1, HLA-DPB1, HLA-DQA1, HLA-DRA, HLA-DRB1, HLA-DRB5, HLA-E, HLA-F, HM13, HMGB2, HMGCR, HMGCS1, HMGN1, HMGN2, HMMR, HNRNPA1L2, HNRNPD, HNRNPH1, HNRNPR, HNRNPU, HOXA10, HOXA6, HOXB3, HOXB5, HOXB7, HOXC6, HOXD4, HOXD8, HOXD9, HSH2D, HSPA12B, HSPA14, HSPA1A, HSPB7, HTN3, HYDIN, ICAM1, ICOS, IFI30, IFIT2, IFNAR2, IFT140, IFT22, IFT38, IFT46, IFT70A, IFT81, IGFLR1, IGLL5, IGSF6, IKZF1, IKZF3, IL10RA, IL12RB1, IL16, IL17RB, IL18BP, IL18RAP, IL2RB, IL2RG, IL4R, IL7R, ILF3, ILK, INPP5D, IQCB1, IQCF2, IQCF5, IQCK, IQGAP3, IRF1, IRF3, IRF4, IRF5, IRF6, IRF8, ISG20, IST1, ITGA4, ITGAM, ITGAX, ITGB1, ITGB2, ITGB7, ITK, IZUMO3, JAM3, JAML, JCHAIN, JPH2, JUNB, KANK2, KANK3, KCNA3, KCNMB1, KDF1, KDM2A, KDR, KIF11, KIF14, KIF15, KIF18A, KIF18B, KIF20A, KIF20B, KIF21B, KIF23, KIF2B, KIF2C, KIF4A, KIF4B, KIFC1, KIRREL1, KLHDC9, KLHL6, KLRB1, KLRK1, KNL1, KNTC1, KPNA2, KRT19, KRT8, KRTAP20-4, KRTCAP3, LAD1, LAIR1, LAPTM5, LAT, LAT2, LAX1, LCK, LCP1, LCP2, LDB3, LELP1, LEMD3, LGALS9, LGALS9C, LHFPL6, LIG1, LILRA1, LILRA2, LILRA5, LILRA6, LILRB1, LILRB2, LILRB3, LILRB4, LIMD2, LIPK, LMNB1, LMOD1, LNP1, LPAR2, LRCH2, LRRC1, LRRC25, LRRC32, LRRC37A2, LRRC72, LRRIQ1, LST1, LTB, LY6G5B, LY86, LY9, LYN, LYZL1, LYZL2, MACC1, MAD2L1, MAGEA3, MAGEB10, MAGEB16, MAGEB3, MAGEB6, MAGED4B, MAGEE1, MAGEH1, MAGI2, MAN2B1, MAP3K8, MAP4K1, MAP6, MAP7, MAP9, MARF1, MARVELD1, MARVELD2, MCM10, MCM3, MCM4, MCM6, MCM7, MCRIP2, MDH1B, MDH2, MED1, MEI1, MEIS1, MELK, METTL3, MEX3C, MFNG, MFSD6L, MGA, MILR1, MIPOL1, MIS18BP1, MITF, MKI67, MLKL, MMP2, MND1, MNDA, MOB1A, MOB3A, MORN2, MPEG1, MRGPRF, MRPL12, MRPL41, MRPS16, MS4A1, MS4A13, MS4A2, MS4A4A, MS4A5, MS4A6A, MS4A7, MSL2, MSRB3, MT1H, MTBP, MTCL2, MTF2, MTFR2, MTX2, MUC17, MUC2, MXRA8, MYBL2, MYCT1, MYD88, MYH11, MYO1F, MYO1G, MYO9B, MYOCD, MYSM1, MZB1, NACA, NAP1L3, NASP, NAT10, NBEA, NBPF4, NCAPD2, NCAPG, NCAPG2, NCAPH, NCF1, NCF2, NCF4, NCKAP1L, NCOA5, NDC80, NDN, NDOR1, NDUFA1, NDUFA13, NDUFA2, NDUFA6, NDUFA9, NDUFB10, NDUFB3, NDUFS6, NDUFS7, NDUFS8, NECTIN4, NEIL3, NEK1, NEK11, NEK2, NELFA, NEMP1, NEXN, NFAM1, NFATC2IP, NIBAN3, NIPAL1, NIPBL, NKG7, NKTR, NLGN2, NLRC5, NME5, NME7, NMI, NOB1, NOL6, NOLC1, NONO, NOP58, NOTCH4, NPAT, NPIPA2, NPIPA3, NPIPA5, NPIPA7, NPIPA8, NPIPA9, NPIPB11, NPIPB13, NPIPB2, NPIPB4, NPIPB5, NPIPB6, NPIPB7, NRAS, NRROS, NRSN2, NRXN1, NSMCE3, NUF2, NUMA1, NUP107, NUP153, NUP155, NUP210, NUSAP1, NUTM2D, NUTM2E, NXF1, OAS2, OBSL1, OCLN, OGN, OLFML3, OMD, OOSP2, OR10J1, OR14A2, OR2A4, OR2A7, OR4N2, OR7E24, ORC1, ORC6, OSCP1, OVOL2, P2RY10, P2RY13, PABPC1L2A, PABPC5, PAGE1, PAGE3, PAN3, PAPOLG, PARP14, PARP15, PARPBP, PARVA, PARVB, PARVG, PAX5, PAXBP1, PBK, PBRM1, PCDH12, PCDH18, PCDHB12, PCDHGA3, PCDHGA4, PCDHGA5, PCDHGA6, PCDHGB2, PCDHGB7, PCLAF, PCNA, PCNX3, PDCD11, PDCD1LG2, PDGFRB, PDIA6, PDZRN3, PEX39, PFN3, PGA3, PGM5, PHIP, PIK3CD, PIK3CG, PIK3R5, PIM2, PKD2, PKMYT1, PKP3, PLA2G2D, PLCB2, PLEK, PLK1, PLK4, PLN, PLS1, PNISR, PNLIP, PNMA6A, PNMA8A, PNN, POC1A, POC5, PODN, POGLUT3, POLE2, POLG2, POLQ, POLR2G, POLR2L, POM121L12, POT1, POTEB, POTED, POTEJ, POTEM, POU2AF1, PPIB, PPP1R18, PPWD1, PRC1, PREPL, PRF1, PRICKLE2, PRIM1, PRKD1, PRM3, PROM2, PRP4K, PRPF3, PRPF38B, PRPF39, PRPF8, PRR15L, PRR23B, PRR23C, PRR23D2, PRR27, PRR30, PRRC2C, PRRG2, PRRG4, PRSS16, PRSS38, PRSS58, PRSS8, PSIP1, PSMB8, PSMB9, PSME2, PSTPIP1, PTAFR, PTGIS, PTK2B, PTPN20, PTPN22, PTPN6, PTPN7, PTPRB, PTPRC, PTPRCAP, PTPRE, PTTG1, PWP1, PYHIN1, QRICH1, RAB25, RABL2A, RAC2, RACGAP1, RACK1, RAD51AP1, RAD54L, RAMP2, RASA4B, RASAL3, RASEF, RASSF7, RAVER1, RBBP8NL, RBM12, RBM25, RBM26, RBM27, RBM39, RBMX, RBMXL3, RBMY1A1, RBMY1B, RBMY1D, RBMY1E, RBMY1J, RCC1, RECK, RELB, RFC4, RGL4, RGPD1, RGPD4, RGPD6, RGPD8, RGS18, RGS19, RHOG, RHOH, RHOT2, RHOXF2B, RHPN2, RIOK1, RIPK3, RIPK4, RMI2, RNASE4, RNASE6, RNASEH2A, RNF138, RNF180, RNF213, ROBO4, ROMO1, RPL10, RPL10A, RPL11, RPL13A, RPL15, RPL17, RPL19, RPL22, RPL26, RPL27A, RPL28, RPL3, RPL30, RPL32, RPL34, RPL35, RPL35A, RPL39, RPL4, RPL41, RPL5, RPL7A, RPL8, RPLP0, RPLP2, RPN1, RPS10, RPS11, RPS12, RPS13, RPS14, RPS15A, RPS16, RPS18, RPS19, RPS2, RPS21, RPS24, RPS27A, RPS29, RPS3, RPS3A, RPS4X, RPS4Y1, RPS5, RPS6, RPS6KA1, RPS7, RPS8, RPSA, RRAGA, RRM2, RSBN1L, RSL1D1, RSPH10B2, RTL6, RTL8C, RTP4, RUMY1, RUMY2, RUMY4, RUNX3, RUSC2, S100A12, S100A14, S100A9, S100PBP, S1PR4, SAA1, SAAL1, SACK1B, SACK1E, SACK1H, SAMD9L, SAMSN1, SASH3, SASS6, SCAF4, SCAF8, SCAND1, SCD5, SCIMP, SCML4, SCP2D1, SDHB, SDHD, SECTM1, SELL, SELPLG, SENP1, SEPHS2, SEPTIN1, SERF1B, SETD2, SF1, SF3B1, SFPQ, SGCB, SGO1, SGO2, SH2D1A, SH3BGRL3, SH3BP1, SHISA4, SHKBP1, SHPRH, SIGLEC10, SIGLEC7, SIN3A, SIRPB2, SIRPG, SIT1, SKA1, SKA3, SLA, SLA2, SLAMF1, SLAMF6, SLAMF7, SLAMF8, SLC15A3, SLC16A2, SLC2A14, SLC44A3, SLC44A4, SLCO2B1, SLFN11, SLFN12L, SLIRP, SLX1B, SMARCAD1, SMC4, SMIM22, SMIM23, SMN2, SMPDL3B, SMTN, SNRNP200, SNURF, SNX20, SOCS3, SP110, SP140, SP140L, SPACA7, SPACA9, SPANXA1, SPANXA2, SPANXC, SPANXD, SPANXN4, SPATA31A1, SPC24, SPC25, SPDYE2, SPI1, SPIN1, SPINT1, SPINT2, SPMIP9, SPN, SPPL2C, SREK1, SRGN, SRSF10, SRSF11, SRSF2, SRSF3, SS18, SSRP1, SSX2, ST14, ST8SIA4, STAP2, STIL, STK10, STK11IP, STK17B, STK3, STK4, STON1, STX16, STX19, SUCLG1, SULT1A3, SUN5, SUPT16H, SUPT20H, SUZ12, SYK, SYNPO2, TACC3, TACO1, TAGAP, TAGLN, TAP1, TAP2, TAPBP, TASL, TASOR, TBC1D10C, TBC1D19, TBC1D21, TBX21, TBXAS1, TCEAL1, TCERG1, TCTN1, TCTN2, TEAD1, TEK, TEKTL1, TENT2, TERF2IP, TET3, TEX10, TEX47, TEX51, TFDP3, TFEC, TGFB1, TGFB1I1, TGIF2LX, TGIF2LY, THEMIS, THEMIS2, THOC1, TIA1, TIAL1, TICRR, TIFAB, TIGIT, TIMELESS, TIMM23B, TIPE2, TJP1, TLCD5, TLR1, TLR10, TLR6, TLR7, TLR8, TM9SF2, TMC4, TMC6, TMC8, TMCO1, TMEM125, TMEM17, TMEM176B, TMEM184A, TMEM202, TMEM225, TMEM231, TMEM245, TMEM45B, TMEM9, TMPRSS2, TMSB4Y, TNFRSF13B, TNFRSF17, TNFRSF1B, TNFSF13B, TNFSF14, TNFSF8, TNP2, TONSL, TOP2A, TOPBP1, TOR3A, TP53TG3B, TP53TG3C, TPGS1, TPM1, TPM2, TPRX1, TPSAB1, TPX2, TRA2A, TRA2B, TRAF3IP3, TRAPPC10, TRAT1, TREML2, TRIM34, TRIM4, TRMT13, TROAP, TRPV2, TRRAP, TSPY1, TSPY10, TSPY4, TSPY8, TSPY9, TSPYL4, TTC14, TTC8, TTK, TTLL3, TUB, TUBA1C, TUBB2B, TUBGCP6, TWSG1, TXNDC8, TYK2, TYMS, U2SURP, UBA52, UBA7, UBASH3A, UBE2C, UGT2B17, UHRF2, UNC93B1, UPK3BL1, UQCC3, UQCR11, UQCRFS1, UQCRH, UQCRQ, USHBP1, USP1, USP51, USP7, UTP14C, UTY, VASP, VAV1, VCY, VCY1B, VDAC1, VNN2, VPS4B, VSIR, WAS, WASHC2C, WDFY4, WDHD1, WDR31, WDR35, WDR43, WDR46, WDR55, WDR73, WDR76, WFDC11, WIPF1, WTAP, XAGE1A, XAGE1B, XAGE5, XPO1, XRCC2, YWHAB, ZAP70, ZBED5, ZBP1, ZBTB17, ZBTB26, ZC3H12D, ZC3H18, ZC4H2, ZCCHC13, ZCCHC24, ZFC3H1, ZFP14, ZFP28, ZFP36, ZFP82, ZFY, ZIK1, ZIM2, ZKSCAN7, ZKSCAN8, ZMIZ2, ZMYM3, ZNF101, ZNF134, ZNF135, ZNF146, ZNF177, ZNF202, ZNF214, ZNF224, ZNF285, ZNF317, ZNF318, ZNF335, ZNF34, ZNF366, ZNF415, ZNF454, ZNF479, ZNF512, ZNF568, ZNF594, ZNF598, ZNF667, ZNF677, ZNF7, ZNF740, ZNF829, ZNF83, ZNF831, ZNF841, ZNF865, ZNG1C, ZNG1F, ZRANB2, ZSCAN18, ZWILCH, ZWINT, ZYG11B
